Paper: PMC3323552
Source: Rummagene, which extracts columns of genes from supplementary tables. Genes are given as human symbols even where the study used another organism, and not in the table's order.

Column: pone.0034565.s006.xlsx-supplementary_table_1-Unnamed_3; pone.0034565.s005.xlsx-Sheet1-Unnamed_3
Caption: 51 SNPs for analysis. SNP identifiers, coordinates and genotyping success rates are documented in **Table S2**  Performance of Genotyping Assays. Table S2 describes the performance of genotyping Assays, Minor Allele Frequency (MAF) and failure rates. Assays printed in red had high failure rates and were not included in analysis.(XLSX)  Click here for additional data file
Genes (25): TRIM5, OR51A7, OR51G1, OR51B2, OR51B6, OR52A5, HBG1, OR52M1, OR51B4, HBD, OR51V1, OR52R1, TRIM22, HBG2, OR52A1, OR51T1, OR51F1, OR51M1, HBB, C11orf42, OR52W1, HBE1, OR52K1, MMP26, OR52K2
